Paper: PMC13548490
Source: Rummagene, which extracts columns of genes from supplementary tables. Genes are given as human symbols even where the study used another organism, and not in the table's order.

Column: 12916_2026_5003_MOESM1_ESM.docx-5-Gene_name
Genes (7): EPHX3 FAM111B IRX1 LOXL2 MMP13 NTS SPRR3
